Gene lists read by software from the paper's tables and supplementary files (Rummagene). Names were converted to human gene symbols, whatever the organism studied; row order is not kept.

Genes (11): AFP, ERBB2, KRT7, MLH1, MSH2, MSH6, PAX8, PDPN, PECAM1, PMS2, SALL4
Column: Data_Sheet_1.docx-0-Antibody
Caption: paraffin-embedded (FFPE) tissue sections. Antibodies and their clones, sources, and dilutions are presented in **Supplementary Table 1**  Click here for additional data file

Paper: PMC8714782
